Paper: PMC8161983
Source: Rummagene, which extracts columns of genes from supplementary tables. Genes are given as human symbols even where the study used another organism, and not in the table's order.

Column: 40364_2021_Article_295.nxml--Types
Caption: m6A modification is associated with the clinicopathological features and prognosis of breast cancer (Table **2**)  The relationship between RNA m6A methylation and Clinical features in breast cancer patientWritersDownWTAPMETTL14KIAA1429CBLL1ZC3H13ErasersALKBH5ReadersFMR1FXR1HNRNPA2B1IGF2BP1IGF2BP2IGF2BP3G3BP1
Genes (13): HNRNPA2B1 IGF2BP2 CBLL1 G3BP1 WTAP ALKBH5 IGF2BP3 IGF2BP1 FXR1 METTL14 FMR1 VIRMA ZC3H13
